Paper: PMC4080742
Source: Rummagene, which extracts columns of genes from supplementary tables. Genes are given as human symbols even where the study used another organism, and not in the table's order.

Column: btu164.nxml--Deleted_gene
Caption: we were able to identify 263 distinct homozygous deletions that cause a predicted vulnerability (**Table 2**)  The 20 most common candidate therapeutic vulnerabilities detected in the analysis of 5971 cancer samples from 16 different studiesEXTL3PAPSS2CPT1BBMP1GOT1L1GYG2ATP2C2ADAT3SAT2PGGT1BDHFRCYP2E1TK2ACAT2ENO1ACAT1MTHFD1LALDH3A2TYRP1AMY1A/B/C
Genes (19): ACAT1, ACAT2, ADAT3, ALDH3A2, ATP2C2, BMP1, CPT1B, CYP2E1, DHFR, ENO1, EXTL3, GOT1L1, GYG2, MTHFD1L, PAPSS2, PGGT1B, SAT2, TK2, TYRP1
